Paper: PMC12886220
Source: Rummagene, which extracts columns of genes from supplementary tables. Genes are given as human symbols even where the study used another organism, and not in the table's order.

Column: 401_2026_2985_MOESM1_ESM.docx-1-Target
Genes (8): CD68, CNP, GFAP, MAG, MBP, MOG, NFASC, TPPP
